Paper: PMC5981265
Source: Rummagene, which extracts columns of genes from supplementary tables. Genes are given as human symbols even where the study used another organism, and not in the table's order.

Column: cells-07-00041.nxml--Gene
Caption: significantly after the inhibition of MDM2 using Nutlin-3 in LNCaP-MST cells (Table 4 and **Table 5**)  Analysis of qRT-PCR in LNCaP-MST cells after Nutlin-3 treatmentUp-Regulated GenesEREGCXCL3Down-Regulated GenesTHBS1
Genes (7): CXCL10, CXCL3, EREG, MDM2, MMP9, THBS1, TIMP1
